Source: Rummagene, which extracts columns of genes from supplementary tables. Genes are given as human symbols even where the study used another organism, and not in the table's order.

Genes (58): SMO, JAK2, HNF1A, PTPN11, EZH2, BRAF, ESR1, FGFR2, FGFR3, GNAQ, GNAS, ATM, KIT, RET, CSF1R, AR, CDKN2A, IDH1, NPM1, MET, KDR, STK11, MLH1, MPL, CDK4, NRAS, PIK3CA, FGFR1, TERT, ABL1, CDH1, SMARCB1, EGFR, SMAD4, TP53, VHL, ALK, GNA11, CDK6, ERBB2, AKT1, PDGFRA, FBXW7, SRC, JAK3, FLT3, IDH2, MAP2K1, APC, PIK3R1, ERBB4, MYC, CTNNB1, RB1, DNMT3A, PTEN, HRAS, KRAS
Column: 41467_2020_14310_MOESM6_ESM.xlsx-SD_3-Supplementary_Data_3_Genes_analyzed; 41467_2020_14310_MOESM5_ESM.xlsx-SD_3-Supplementary_Data_3_Genes_analyzed
Caption: Supplementary Data 4

Genes (31): ERBB4, STK11, PDGFRA, FGFR3, SMAD4, DNMT3A, EGFR, TP53, CTNNB1, ATM, BRAF, MYC, HRAS, ABL1, MLH1, JAK2, CDH1, PIK3CA, CDK4, PIK3R1, ESR1, AR, FBXW7, IDH2, ALK, KIT, ERBB2, PTEN, KRAS, SMARCB1, APC
Column: 41467_2020_14310_MOESM6_ESM.xlsx-SD_6-Unnamed_3; 41467_2020_14310_MOESM8_ESM.xlsx-SD_6-Unnamed_3
Caption: Supplementary Data 4

Genes (19): JAK2, ATM, EGFR, AR, TP53, HNF1A, FLT3, PDGFRA, IDH2, APC, ERBB4, KRAS, AKT1, FGFR2, DNMT3A, ESR1, MLH1, SMARCB1, PIK3R1
Column: 41467_2020_14310_MOESM6_ESM.xlsx-SD_7-Unnamed_2; 41467_2020_14310_MOESM9_ESM.xlsx-SD_7-Unnamed_2
Caption: Supplementary Data 4

Genes (16): APC, IDH2, ERBB4, TP53, JAK2, FGFR3, SMARCB1, ESR1, EGFR, PTEN, AR, PDGFRA, KIT, ATM, DNMT3A, MLH1
Column: 41467_2020_14310_MOESM6_ESM.xlsx-SD_8-Unnamed_3; 41467_2020_14310_MOESM10_ESM.xlsx-SD_8-Unnamed_3
Caption: Supplementary Data 4

Genes (24): ABL1, KRAS, KIT, PIK3CA, CDH1, CTNNB1, HRAS, CDK4, ERBB2, ALK, AR, STK11, FBXW7, PTEN, TP53, SMAD4, MYC, EGFR, ERBB4, BRAF, APC, PIK3R1, ATM, JAK2
Column: 41467_2020_14310_MOESM6_ESM.xlsx-SD_9-Unnamed_3; 41467_2020_14310_MOESM11_ESM.xlsx-SD_9-Unnamed_3
Caption: Supplementary Data 4

Genes (17): JAK2, FGFR2, AR, SMARCB1, PDGFRA, TP53, ATM, FLT3, PIK3R1, ESR1, ERBB4, KRAS, EGFR, AKT1, IDH2, HNF1A, DNMT3A
Column: 41467_2020_14310_MOESM6_ESM.xlsx-SD_10-Unnamed_1; 41467_2020_14310_MOESM12_ESM.xlsx-SD_10-Unnamed_1
Caption: Supplementary Data 4

Paper: PMC6985115
